Gene lists read by software from the paper's tables and supplementary files (Rummagene). Names were converted to human gene symbols, whatever the organism studied; row order is not kept.

Genes (1061): RHEX COL1A1 ARHGEF39 PYGL BLVRB KREMEN2 CDT1 FLOT1 LRRC36 BNIP3L SPOCK2 PAQR6 PTPRF CXXC4 P2RX1 TMEM14C SEMA3F SLC2A1 CEBPE ATP8B3 MYH7B DNAH6 TNFRSF4 REEP2 GJB2 SLC6A20 AP3B2 LGALS9C KCTD19 C16orf89 ACTG2 TNXB PDE9A PHLDB1 UTS2R CACNA1I CDHR1 KCNC1 ATP4A FAM228B RPRML ILDR2 JAG1 CCR9 LYPD3 MAGED4 ACSL6 GLUL REEP1 XPNPEP2 PLAC8 XKR7 MRNIP SULT1A3 CRACR2B CCR7 RASSF4 ETS2 SEMA3B KLF10 OVOL1 GOLGA8A MATN2 NRN1 B3GNT4 HKDC1 BEGAIN NINJ2 EGR1 GABBR1 ZNF367 SLC16A5 PDE4D SCX H3C8 PPM1N TEX19 RGS9 NEURL1B PGK1 ATP6V1G2 ARRDC4 NRTN ABCA1 CYP51A1 GASK1A LRP4 MME SH2D5 B3GAT1 ENOX1 PABPC1L TMEM175 WDR31 FGD5 PRKAR2B MEIS3 DNAH1 ZNF492 EPHA10 TMEM132E HPCAL4 RIPK4 FXYD2 ERBB3 RIMS4 GRAMD1B P3H3 MEIS1 KCNJ11 NIBAN3 DOCK6 GAREM2 SMTN ZNF140 ICAM5 ELOVL2 ARMCX4 GPC5 SAXO4 ATRNL1 GINM1 ITPKA WDR90 KYAT1 PIANP POLG ASIC3 VWA5B2 CCDC144A CCHCR1 EPB41L1 S100A10 CEACAM19 SEC14L2 SFN COL9A3 NKD2 FLNB SP9 FBXL16 NUP62CL SLC2A11 TMEM91 SHC2 NAALADL1 MAML3 STPG3 CRB2 LRRC10B ENO3 DAB2IP ZNF429 FAIM2 PLCXD1 KRT7 HEBP1 SLC16A2 PRKAB2 TSPAN2 CRYBG3 ESPNL GNB4 ZNF503 WDR54 SGK2 TMEM54 DCLK2 GCSAM PTPN14 SYNM CACNA2D2 GRID1 ADAMTS7 TTC34 SRCIN1 LTBP4 LOC102724560 SEMA6B DPF1 DCAF16 ITIH4 F8 BGLAP DCLK3 ABCG2 EBF3 CXXC5 ESRP1 GLI3 YAP1 THRA APLP1 GFRA1 PACSIN1 HLTF LDHA SULF2 GGA2 CAVIN1 PTGIR RCCD1 ASPDH CCM2L NECTIN3 GCK DAAM2 CPA4 TCFL5 KIT AK4 KCNH4 ZNF697 COL7A1 MYO7B PTPRU HOXC11 TMBIM1 TEX15 FAM110D ANKRD24 EPS8L2 CCDC74B PLXDC1 TPI1 B3GNT7 CIB2 IGFBP2 PLEKHA4 DDIT4 MCAM ARK2C SLC14A1 SLC30A3 TSC22D3 NOS1AP GSTM3 MGLL DLK2 CCDC78 TNNI3 KCNN1 CNNM1 TLR5 BHLHE40 DYNLT2 EGLN1 ZC3H12D LAMB1 ADAM33 SH3RF2 UCHL1 CD38 PTCRA BST2 VPS37D SEPTIN4 DTX1 AKR7A3 PLEKHH3 NKX2-1 SGSM1 MTURN PPP1R13L VSIG10L CREB3L3 TPM2 SNTB1 TMEM121 ATG9B SPTBN4 TRIM36 EEF1A2 ZNF548 PLXNB2 MYCBPAP CHST1 ITGB3 DAGLA NECAB3 PRKCA TTYH2 SYNGR3 ARHGAP5 DAPK1 IL7R ID1 SLC25A43 CERS1 LOXL1 MMP15 MAMDC4 H4C9 SLC23A1 FRMPD3 TRNP1 IQGAP3 SOSTDC1 CD248 FLNC SPINT1 PLEKHH2 PNCK PPP1R3E AXL PLCL1 FHDC1 DHX32 PLCB1 PDGFRB CNIH2 PXMP2 RCOR2 TRIM54 ZBTB32 CD1D MADCAM1 LMX1B KDM3A NXN RHPN2 SMARCD3 PTMS FHIP1A ADM VIPR2 KCNAB3 ZBTB47 IL2RB PDGFC RNF182 GOLGA8B LDLRAD2 MSH5 OSMR SP5 VEGFB C2 INKA2 TXK ASPH OSBPL6 TMEM116 IER5L MISP3 ELAPOR1 ENO2 CYP2W1 YJEFN3 PSD RIMBP2 TMEM132D WSB1 TNS2 MAPT SDK2 NRGN GNA11 GK5 DSCAML1 KCNN4 BTNL9 STOX2 ANKRD37 YPEL1 CCR8 FOSL2 GRIN2D NR2F2 IGFBP4 MCEMP1 MPP3 POFUT4 CABCOCO1 SHC4 FRMD4A GPR3 IGLL1 ERBB2 DPP4 WSCD1 PLXNB3 ABTB2 DRC10 ARHGEF25 DHRS3 VEGFA ZMYND10 NCKAP1 SELENOM CCDC187 TEAD3 RASGEF1A CDH24 ANO7 SBK1 TMEM74B P4HA1 HIP1 IER3 FCHO2 SSTR3 TRIM7 CYRIA ZNF483 AKR1C1 IGSF3 LGALS1 WNT10A GAS2 PITPNM3 PMEL CELF5 GK CPNE7 PCBP3 RRAS DNM1 HOATZ ANKZF1 TMEM145 LHFPL2 TRPM5 TSPAN9 MIMS2 TNFRSF13C TNNT1 GLI1 DAND5 C1QL1 RASD2 HERC3 KCNN3 FRG2B TRIM45 KCNQ2 GNB3 EGLN3 ARHGAP40 DEGS2 STARD9 C2orf72 L3MBTL1 RAG1 ALDOC ASB16 ADGRG1 SYCE1L ADORA2B TMEM151B FAM43B EPHX2 ROBO3 DDR1 ACYP1 LRRC38 DHRS11 SLC38A3 PAM LSAMP CR2 MNS1 SACK1A ZNF100 HOXD8 GSC NOTCH2NLA MAN1A1 CD34 ZNF83 CLYBL ELL3 LGALS9B MUC16 TERT SPARC LDHD CNN3 OBSCN SIGLEC10 FRMD4B PFKFB3 SV2C GPI ADGRB2 YBX2 LRRC56 SOX13 JMJD7-PLA2G4B PIK3R6 LRRC8E SYNPO COL6A2 TANC1 SLC16A3 CTHRC1 UPK1A WNT2B LYRM9 CHST2 ADGRE2 HK2 THEMIS2 KLK1 HEY1 CPNE5 ZNF514 PALM SCARA3 MAML2 PIK3IP1 CBFA2T3 CATSPERH AMH FOS MXD3 EPHA3 LRP2 FN3K PAPLN PLXNA3 ZFP36L2 C21orf58 JAM3 SSC5D HMX2 SLC12A4 LZTFL1 VSIR ODAD1 SLC9A5 HOXA13 AHNAK2 SLC2A4RG ANKRD63 CD68 TYRO3 CD79A NRXN3 ADAMTSL2 IER5 GRID2IP OTOF LEPROT NSMF TJP3 KIRREL1 NEK3 GNG4 SLC52A1 TRIM17 FAM149A FKBP10 TACC2 METRN PLP2 CRYL1 PCED1A STRA6 GALNT9 WNT5A AMT MYRF NTNG2 FGD1 RASEF TRIM71 ADAM19 EFNA3 TMEM200B PIGZ MEIS2 STX1B NECAB1 ENO1 WNT10B SLC5A2 UNC13C NADSYN1 LOC730098 PRSS53 ARHGAP29 CA9 WDR97 IZUMO4 LIFR CAMK2N1 PLA2G4B MICALL2 DOC2A WDR27 DDC FBLN1 STRIP2 MMD SULT2B1 SLC16A4 MGAT5B PROSER2 ZCCHC24 ERFE PPFIA4 ABLIM2 NCAM1 SYTL3 PPP4R4 ZNF768 ITGB4 BNIP3 RASGRP4 N4BP3 PKHD1L1 FRMD6 SLC7A8 DRAXIN BCAM TRIM73 PCOLCE ALOX5 ALDOA ANTKMT CAST KIFC3 FBXO24 NECTIN1 MACROD1 SOCS1 ZNF385A TNFRSF6B LMNA GPR162 TRAF1 ZNF488 SCNN1D TTC23 ZNF385C LARGE2 TMEM8B MELTF ZBED8 DPEP1 NFIL3 KIF5C GAS1 PROCA1 CTTN NEIL2 PLIN2 FOXP3 EFEMP2 SPNS2 PFKFB4 ITGA2B ADRB2 HAGHL PLPP1 PDK1 JAML PCDHGA8 GNA15 RASSF2 CNFN TMIGD2 SMC1B MKNK2 SERINC2 TGM2 MAP3K8 TIMP1 BAHCC1 CTBP2 CHTF18 SAPCD1 IL9R SRRM3 ECM1 NRBP2 EBF2 PLEKHH1 PRSS27 MXI1 TTYH1 TCAF2 H1-3 MYOZ3 PLTP ROBO1 FBXO2 TLE6 C1QTNF9B IL32 PCSK5 COL18A1 DAPK2 NR2F1 NOTCH3 RFX8 DAB2 EMX1 SH3GL3 FAM110B COL1A2 LOC102724428 APBA2 GSTM2 TMEM107 SCML1 AGRN PDE5A GBE1 TBX6 SAXO5 SLCO3A1 SHANK1 FKBP5 BACE2 FADS3 GRAMD1C PFKL AFDN PRRT2 HIC1 LPIN3 SMIM10L2B CATSPER2 C8orf88 GPR160 TMEM121B MAP3K6 VDR FAM156A GGT7 HILPDA CACNA1D AK7 TVP23C-CDRT4 BAIAP3 CCDC33 TLCD4 LAG3 ZNF347 CHRFAM7A DENND2C BEND5 HCN3 EGFL7 GPER1 IL2RA MUC5B CHAD CDKN1A SLC25A27 CORO6 SLIT1 NPTXR UNC13A RASGEF1C RIBC2 FZD8 TLE1 CSAD C4orf36 IFI30 CD9 RAB20 SOAT2 HSD11B1L DUSP15 MYLK DCHS1 SLC4A8 NFATC4 NEIL3 LRP1 SPACA9 EFR3B SLC16A14 NDRG1 PMP22 SPEG ELFN2 GSN ARSA BAIAP2 MT3 HID1 OSBPL5 SDC1 ADAM9 STC1 CSRP2 RASAL1 LMNB2 GAB2 MARCKS SYNE3 IL17RD IGFBP5 ANGPTL6 ABHD1 FAM162A STC2 SH3GL2 ARHGEF17 SHISA8 SERPINB2 EBF4 CYP4F12 SOWAHA PLAU TBC1D3E ITGA7 AKR1C2 MAN2C1 SPATS2L RMI2 CDC42EP4 TEAD4 MMP24OS CSPG5 RASA4 CFAP92 JPH2 MORN3 GIPC3 HSPG2 SPIN4 ZNF160 IRS2 HEY2 EID2B LOXL3 CKB LMO1 MCHR1 RAB26 TFAP2A ACSS2 COL6A1 PGGHG TBX1 SMIM10L2A SPC24 NYNRIN FGFR4 RASIP1 SLC67A1 APLN RHBDL3 JAG2 MAN1C1 WWC1 RELN NPPC PRKCG PNPLA3 DUSP9 GJD3 KIFC2 CDKN2A DENND6B HES4 CA8 SPTB TNNC1 FAM167A SYNGR1 OGDHL ABCA2 AGBL2 IGF2BP2 HES7 KANK2 CHFR RIPOR1 NR5A1 PCSK4 PLS3 TAC3 HSF4 ESPN CFAP96 CSMD1 HK1 PPAN-P2RY11 ZNF682 ANGPTL4 ATXN1 YPEL4 BHLHE23 PRRT4 AIG1 NUMBL PLAAT5 LRRC3 TXNIP S1PR5 PKM SPON1 GARNL3 KIF5A TNFSF14 PIM1 MAGEL2 FBXL8 CGNL1 NANOS1 YTHDF2 NHSL3 SLC37A4 CAPN11 NEIL1 NXPH4 TFCP2L1 RTBDN NKX3-2 CDH23 KCNIP2 GTF2IRD1 CDK18 PAPSS2 RAMP2 C1QL4 FGFR3 RIMS3 DMC1 FXYD6 PNMA2 TTLL9 HLA-DMA C17orf67 NPW COL6A3 BARHL2 PLOD1 LENG8 MAP3K15 CFAP73 CD4 NLGN2 ZDHHC11B PANX2 NACC2 CDC42BPB SLC6A8 CLU NOTUM LGMN MAFF KIAA0040 CABP7 PRODH LCAT C1RL MNMIP1 CEP170B CD1B MYO15B PCP2 SAMD11 IRF8 CCNB3 SCN5A C2CD4C PEG10 PHF24 MEGF6 SYN2 AK1 ADGRB1 EBF1 GSDME NTN5 AIF1L STON1 C3orf70 SHISA7 NOL3 PMEPA1 CERCAM GPC4 DNMT3B ARHGEF40 C3orf52 CD8A VWA1 GALNT12 IZUMO1 UAP1L1 TLCD3B ZFP90 ZP3 ANG SSTR2 DLGAP3 EFNB3 MDFI TNFAIP2 ANO9 TXLNB PKN3 TTLL7 FGFBP2 ANKRD20A1 CTNNAL1 PDZD7 TMEM278 MAMLD1 FOXD1 ZNF891 ASIC1 GCHFR CLMN NRIP3 SYT7 TP53I11 SLC8A2 APCDD1 NUDT19 TMT1A CD72 FA2H CDKN1C PTGES SPAG4 SNAP25 TRPM4 GPR61 STK32C DLC1 ABCA4 MYO5B RDM1 FOXD3 ADAMTS19 RGS9BP TPPP MAL MYO1A SYCE2 OTUD7A POU3F2 SPOCD1 FLT4 CLMB BOK S100A6 KANK4 CNTFR SLC41A3 HSPA1A SORBS2 RHPN1 ARHGAP33 BMF TENT5C VCAN CTSL GLB1L3 GNG7 KCNJ4
Column: 41467_2024_53997_MOESM5_ESM.xlsx-Upregulated-Upregulated_genes_in_Jurkat-shYTHDF2_cells

Genes (1060): RASEF KCNN3 TRPM4 PCED1A SAXO5 ADAM33 APCDD1 KDM3A CACNA1D PPP1R13L CCNB3 NCKAP1 SLC14A1 SYCE1L ADAM9 L3MBTL1 SH3GL2 ZNF100 TP53I11 CA8 SLC30A3 FGFR4 CXXC5 CTTN CDHR1 TFAP2A PXMP2 PMEPA1 NECAB1 REEP1 AGRN NOTUM CDKN1C PLXDC1 MYRF SNAP25 IRF8 TTC34 P3H3 ZNF140 NUDT19 HID1 FRMPD3 IL17RD SBK1 ABCA2 CCDC144A ATRNL1 FRMD4A GSTM3 ABCA4 PCOLCE NOL3 GRID1 REEP2 ARHGEF17 H4C9 SPOCK2 TMT1A GCK ANKRD63 KYAT1 TNNT1 UCHL1 FBXO24 GNA11 HCN3 RHPN2 SLC16A2 ACYP1 HERC3 HEY1 GNG7 CREB3L3 STRA6 BACE2 APLP1 HK2 RAB26 HIC1 IER5L PDK1 TLCD3B ASIC3 CCM2L ASPH PLXNB2 DDIT4 SULF2 GAS1 SRRM3 ZNF492 LZTFL1 CAMK2N1 RPRML SOAT2 KCNIP2 SPTB PNCK CACNA1I AKR1C2 CERCAM DLK2 SACK1A DTX1 LRRC38 RELN DRAXIN C3orf70 POU3F2 ZNF697 KLF10 ALOX5 MTURN PLAU DAPK1 GGA2 CD72 CERS1 ZDHHC11B CFAP96 PLTP ERBB2 NECTIN1 RGS9BP ACTG2 H3C8 FOXD1 POLG ZP3 TIMP1 TNNC1 COL1A1 PPP1R3E PANX2 NXPH4 SPNS2 IRS2 CXXC4 FOS LAMB1 RCOR2 IGFBP4 MCEMP1 MELTF SLC23A1 PKN3 SOX13 DAND5 VCAN FBXL16 SYNM RASAL1 NRXN3 ADGRE2 SLC25A43 CCDC187 CNIH2 ZBTB32 MATN2 DAB2IP GTF2IRD1 BAIAP3 CDKN1A PMP22 NEURL1B PKM COL7A1 SLC5A2 ANKRD20A1 ARHGAP40 SPC24 RIMBP2 RIMS3 PLCXD1 PLIN2 CFAP73 FGFR3 C21orf58 ZNF483 SOCS1 LPIN3 COL6A3 PCSK4 TTYH2 CHST2 THRA DHRS3 DENND6B TMIGD2 GK5 BEND5 SPIN4 ADRB2 WDR97 SH2D5 NAALADL1 PAPSS2 PLAC8 LDLRAD2 SYNGR3 SLC2A11 CORO6 DPP4 EPB41L1 KIT MYO1A GALNT12 CNFN CHTF18 NACC2 DDR1 SMC1B DDC DOC2A NRN1 ADGRB1 CPNE5 CHAD NHSL3 MNS1 NFATC4 MGAT5B ASPDH SNTB1 SYTL3 SMIM10L2A METRN IGSF3 CATSPER2 KRT7 TANC1 NEIL1 RAB20 GRAMD1B NPTXR ELL3 SELENOM PLEKHA4 ZNF682 BAHCC1 LYRM9 HAGHL MIMS2 TMEM54 LRP2 SPOCD1 IL9R EFR3B RHPN1 NXN KCNJ4 SULT1A3 C1QTNF9B RHEX KIRREL1 CCDC33 FA2H ZNF429 HES7 ZNF385A MAML2 MUC5B C2orf72 VDR TSPAN9 SHC4 EFEMP2 MAP3K6 EID2B ADM FAM156A POFUT4 CACNA2D2 AMH CAST RIBC2 ATP6V1G2 EBF3 KCNJ11 HK1 STC2 ZNF367 GPC5 BNIP3 IGF2BP2 P4HA1 PRKAB2 SAXO4 IER3 NFIL3 SDK2 UNC13A MSH5 PTCRA COL6A2 LGALS1 GGT7 WSCD1 RASGEF1C KIAA0040 IL2RB CFAP92 RIPK4 ADAMTS19 PLEKHH1 TRIM17 C1QL1 TENT5C SPON1 TPM2 WNT10A ANG NRGN TXNIP S100A6 MMD CD68 SSTR2 CD248 GINM1 EGR1 CD9 NEIL2 DAGLA LOXL3 COL18A1 GLI1 MPP3 CYRIA MACROD1 CYP2W1 CCHCR1 WDR90 NTN5 RASD2 TMEM107 GRID2IP MICALL2 IL2RA SLC38A3 OTUD7A EGLN3 PEG10 DCLK2 GPR61 GSC FLOT1 TNFRSF4 HOATZ GK MAGEL2 GPR160 ACSL6 YAP1 CLMN AXL WNT10B LYPD3 CBFA2T3 F8 MGLL SEPTIN4 ESPNL MYCBPAP JAML MDFI MAN2C1 PIK3R6 P2RX1 PAM TMEM74B ACSS2 CGNL1 MYOZ3 CSPG5 PALM2AKAP2 ABLIM2 CNNM1 FHIP1A GOLGA8B LIFR MUC16 DENND2C TMEM116 MAFF CHST1 GNG4 HOXD8 CCR8 RASA4 CEACAM19 ABCG2 RASGEF1A MMP24OS FAM110B PPM1N EPHA10 ENOX1 STOX2 CSAD PRODH GNB3 CTHRC1 ZNF768 KCNC1 TLE6 COL1A2 VIPR2 OVOL1 TTYH1 AP3B2 SLC8A2 CPA4 TAC3 MKNK2 MAP3K8 VEGFB APLN SPTBN4 KIFC3 ODAD1 TMEM121B SIGLEC10 EBF2 ZC3H12D HOXC11 CD1B KCNN1 AGBL2 HPCAL4 FOXD3 PTPRU PLCB1 ASIC1 OSBPL6 ZNF488 MORN3 PRKAR2B SGK2 HLA-DMA TMEM200B TNFSF14 SAPCD1 MXD3 PTPRF C1RL TEX15 STC1 SYCE2 DMC1 CCR7 NANOS1 ATP4A SYNGR1 NECAB3 LRP4 FRMD4B CABCOCO1 DAB2 PTGIR NOTCH3 CYP51A1 TVP23C-CDRT4 ZFP90 FGD5 GRIN2D GCHFR TPI1 CD79A TMEM91 DCHS1 HKDC1 SP9 SLC16A4 IFI30 PDGFC TMEM8B UAP1L1 OGDHL BMF EGFL7 WDR54 PRKCA CHRFAM7A VSIG10L PLEKHH3 GLB1L3 MRNIP TJP3 GFRA1 DPF1 HLTF GNB4 LTBP4 LHFPL2 BCAM LENG8 DCLK3 FADS3 ITGA7 PROSER2 ADAMTS7 ARSA B3GNT4 CCDC78 PIANP TRIM45 KLK1 NUMBL SCNN1D STK32C YBX2 BNIP3L ZNF514 MAP3K15 MAMDC4 CCR9 CD34 PIM1 ICAM5 AK7 GAREM2 CPNE7 ESPN YPEL1 MEIS2 DNAH6 CEBPE PPAN-P2RY11 DLGAP3 PALM WWC1 ANGPTL6 TRIM7 GCSAM FBLN1 KIF5A MT3 SHANK1 IER5 FRG2B SLC16A5 TSC22D3 SFN IL32 RHBDL3 LRRC56 PLS3 LGMN RAG1 PAQR6 CCDC74B PROCA1 RASSF4 ZBED8 CATSPERH CELF5 PKHD1L1 RCCD1 FAM162A TRIM36 STRIP2 NYNRIN TLE1 TBX6 TMEM14C ARMCX4 ZNF160 LEPROT SLC12A4 ANKZF1 WNT2B C16orf89 HSPG2 NUP62CL FKBP10 IGLL1 FAM110D UPK1A SHISA7 MAL AIG1 TEAD3 MCAM GJD3 CNN3 MEIS1 KCNQ2 CAVIN1 NKX2-1 ESRP1 EGLN1 ZNF891 NSMF SCML1 ENO1 THEMIS2 ARK2C SYN2 VSIR MNMIP1 CSMD1 SLC52A1 SLC2A4RG EBF4 CD8A TTLL7 AKR1C1 ALDOC SULT2B1 FAM228B PNMA2 DEGS2 SV2C PDE9A PABPC1L PGGHG GPC4 TCFL5 TNFRSF13C LCAT AKR7A3 INKA2 AFDN GLUL PCBP3 VWA1 DCAF16 BST2 CD1D FGFBP2 CD4 CRB2 SLC9A5 TTLL9 MYO7B KANK2 FCHO2 GASK1A ANO9 SCARA3 TNXB ANKRD24 MYO15B KREMEN2 MAN1C1 SLC16A14 JAG1 LMNA SMARCD3 GPER1 SOWAHA ITGB3 MYH7B FRMD6 KIF5C CLU NCAM1 GRAMD1C PPFIA4 PLXNB3 S1PR5 ELFN2 CDKN2A TBC1D3E PDE5A RMI2 DYNLT2 CTSL SLC25A27 TERT AMT ABHD1 LDHD SLIT1 CAPN11 SLC37A4 GJB2 ARHGAP5 SPINT1 TEX19 TRIM71 LMO1 EMX1 TNFRSF6B NINJ2 DAPK2 ATG9B DAAM2 EEF1A2 ECM1 VEGFA SRCIN1 ZCCHC24 FLNC DLC1 C17orf67 BTNL9 NDRG1 TNNI3 ROBO1 CLYBL ADORA2B ROBO3 TMEM132E RASIP1 SPAG4 GARNL3 SHC2 CHFR ARRDC4 TACC2 RIMS4 RFX8 KIFC2 GAS2 PCSK5 SYT7 FAIM2 TRNP1 NEK3 SPEG WNT5A PRRT4 KCNH4 ELOVL2 AK1 MEGF6 SPATS2L BGLAP GLI3 TLR5 OBSCN DNMT3B EPHA3 ITGA2B EPS8L2 SAMD11 GNA15 SLC41A3 MADCAM1 EFNB3 MXI1 BHLHE40 STARD9 KCNAB3 NECTIN3 IZUMO4 CEP170B NIBAN3 RGS9 NRIP3 GOLGA8A SH3RF2 LGALS9B NKD2 NR5A1 ARHGAP33 LAG3 SERINC2 AK4 PMEL TMEM132D ASB16 PDZD7 LRRC36 GABBR1 DRC10 B3GAT1 FZD8 ITGB4 ABCA1 ILDR2 ANO7 PTPN14 BOK CLMB ZBTB47 HSD11B1L CA9 STPG3 DSCAML1 PPP4R4 SLC6A20 SSTR3 ARHGEF25 ZNF548 CIB2 KANK4 ANGPTL4 SHISA8 FLT4 DUSP9 TEAD4 LRRC8E ZFP36L2 RDM1 IZUMO1 SEMA3F PGK1 WDR27 ERFE ZMYND10 MME XKR7 TRIM54 TMBIM1 MYLK TLCD4 CDH24 IQCJ-SCHIP1 CDT1 ATP8B3 SMIM10L2B ERBB3 PAPLN TCAF2 TXK SEMA3B CNTFR STON1 AIF1L OSBPL5 LOXL1 YJEFN3 RIPOR1 NOS1AP FBXL8 ARHGAP29 YPEL4 GALNT9 PLOD1 DHX32 COL9A3 C4orf36 PLPP1 MAPT DPEP1 HOXA13 ZNF385C PTGES CDC42EP4 SLC67A1 C3orf52 WSB1 N4BP3 NRTN MAMLD1 FHDC1 XPNPEP2 DNM1 SPARC SLC4A8 ELAPOR1 ABTB2 PYGL NADSYN1 SLC16A3 CD38 IGFBP2 RRAS SCN5A NKX3-2 DNAH1 UNC13C PRSS53 SSC5D RNF182 ARHGEF40 APBA2 RTBDN C2CD4C NR2F1 TXLNB NBL1 LDHA ADGRB2 ATXN1 GIPC3 MAN1A1 C1QL4 HSF4 BHLHE23 FBXO2 TSPAN2 ADAM19 IL7R BLVRB CDK18 PRRT2 STX1B NPW FOSL2 PIGZ RAMP2 PLAAT5 ZNF503 PIK3IP1 GPI HMX2 TBX1 ENO3 GSDME ENO2 ALDOA RASGRP4 SERPINB2 NTNG2 HEBP1 CABP7 PFKFB4 NPPC JAG2 IGFBP5 FGD1 TNS2 GSN H1-3 TFCP2L1 SORBS2 MARCKS SCX CR2 JMJD7-PLA2G4B PTMS EPHX2 SYNE3 CRACR2B CRYL1 MMP15 PNPLA3 B3GNT7 IQGAP3 CTBP2 HSPA1A ADGRG1 SLC7A8 SEMA6B PFKFB3 GPR162 FXYD6 ZNF347 ARHGEF39 ETS2 S100A10 MCHR1 LRRC10B BAIAP2 ADAMTSL2 LARGE2 TMEM121 MAML3 HES4 PLA2G4B TMEM278 SH3GL3 TRPM5 SLC2A1 LMX1B C2 LSAMP CDH23 PHF24 PAK6 PLXNA3 MEIS3 WDR31 ZNF83 JAM3 PLP2 MYO5B SMTN LMNB2 NR2F2 PCDHGA8 FAM149A TMEM175 TRAF1 BEGAIN CKB LGALS9C SLCO3A1 TPPP ANTKMT JPH2 FAM43B PFKL DHRS11 KCNN4 TNFAIP2 EFNA3 PLCL1 LRP1 DUSP15 ANKRD37 GPR3 CTNNAL1 CRYBG3 TTC23 FOXP3 KCTD19 SDC1 FAM167A EBF1 YTHDF2 HEY2 CDC42BPB PLEKHH2 SPACA9 GBE1 LRRC3 TMEM145 OSMR TGM2 HILPDA FLNB PDE4D TMEM151B SGSM1 GAB2 HIP1 CYP4F12 COL6A1 OTOF NEIL3 DOCK6 RASSF2 PCP2 PACSIN1 GSTM2 NLGN2 PITPNM3 AHNAK2 SLC6A8 TYRO3 ITIH4 CSRP2 PRSS27 UTS2R PHLDB1 FKBP5 MAGED4 SYNPO PSD PDGFRB SP5 VWA5B2 SOSTDC1 MEF2B BARHL2 NRBP2 VPS37D FN3K SEC14L2 TRIM73 FXYD2 ITPKA PRKCG C8orf88
Column: 41467_2024_53997_MOESM5_ESM.xlsx-Upregulated-Unnamed_7

Genes (434): COLGALT2 SDF2L1 TMED3 HHEX EPAS1 KALRN EHD2 RETN JARID2 ARSB GNL3L OSM TRIM21 TCEAL1 ZNRD2 GZMM NID2 LRIT3 GPATCH4 THSD1 CTU2 TSPAN31 SSH3 DENND1B IKZF1 LIMD2 NEDD9 GPA33 ZNF69 SELP HLA-F RPS19BP1 LMO2 AIFM2 ST8SIA6 CD200R1 IL20RB ACKR3 CUZD1 HS3ST3B1 PHACTR2 CCDC181 TMC8 FAM187A JAK3 DDX28 MSMO1 OSBPL10 ZNF683 LAX1 RNF125 PLCH1 SHANK3 NELL1 FAM151B SV2B ZNF416 CFTR IP6K1 TLX2 CLEC18A SH3BP5 PRDM11 NETO1 CHD5 PTPN7 JAKMIP2 GRWD1 CHAC1 TGFA PRDM16 MAST4 TPO SLAMF7 CLP1 GALNT3 IMPG2 YRDC ZFPM2 ADORA2A APOL6 AP4S1 WWC2 FXN EPSTI1 GRIK4 CD2 TFR2 NLRC5 FCMR TLR1 RTP4 DHCR7 CCR2 PIK3CG ZNF831 HPGD TWNK HBA2 PRKACB WIPF1 ASB9 GPR65 FEM1A KIAA1549 TOX2 CHST12 HMGCS1 AKNA HMGCR AIMP2 TNFRSF8 CROT FERMT3 ID3 SLC9B2 NSDHL LPXN LRRC70 MFSD2A TENM1 KLF2 F13A1 CEACAM1 SERPINB8 SULT1A4 AR TRUB2 CALHM2 SULT1B1 CRTAM HLA-A AARD EPHA1 SLC7A11 PNO1 HSPBP1 ANXA1 TRARG1 MRTO4 PLEKHO1 LRTM3 ZNHIT2 GIMAP1-GIMAP5 BTLA CARD6 DPH2 NLRC3 PIWIL4 CCDC198 HAVCR2 IL21R TC2N HLA-B SCFD2 MASP2 LTA ST8SIA4 RUNDC3B REG4 PYM1 ANKFN1 MSRA CASP4 NOP2 ZNF114 CD84 PRUNE2 IL23A LOX RGS18 CD93 FBXO39 RBM48 TRIAP1 RMDN2 GCSAML MYC MTHFS GZMH ASCL4 SLA2 MTUS2 GZMK CTSG ZNF462 IRF9 FUT7 ZNF177 HMOX2 HLA-C TMED7-TICAM2 RIOX1 FKBP7 RAP1GAP2 GFUS IFRD2 BCO2 NME7 RRS1 EOMES HTR2B CLCA1 TMC6 DHCR24 GTSF1 CASP10 TIE1 ARAP2 OVCA2 CHORDC1 NOP16 DPF3 SCN9A LTV1 MS4A2 GOLGA8F PTPRCAP ID1 HCK TRMT10C SVOPL AKAP13 RIMBP3C CCR4 ITGA10 HSPA5 RORB DDX56 PFDN1 CTSC MINAR1 GIMAP7 UTP15 TRIM22 CCDC86 DCAF4L1 NMI TMEM102 MRPS12 KCND3 GZMA HBA1 GIMAP4 PECAM1 IPCEF1 SGK1 RAPH1 TFB2M CNTF SAMSN1 LYL1 IPO4 KCNK1 GPR18 PRG4 BAAT NRROS NTRK3 PRKG2 ABCA13 FAM78B CYB5D1 HPDL TMEM236 GRB10 PADI2 LY9 DNAJA1 EPC2 FAT3 MYD88 PCDH19 RASAL3 CTRL FAM184B KLKB1 GPR84 TRAF3IP2 YBX3 MYO16 SCEL SAMD3 S1PR1 CNR2 IL12RB1 NLRP11 CCDC87 LRRC8D XAF1 HBEGF DAB1 ZNF134 TNIK MAGEA10 RASGRP2 SNX20 ZFY H4C15 ALDH8A1 DOLK SLC61A1 MAGEA4 CXCR3 OAS2 ZNF772 ROPN1L IKZF3 KRT1 CDC20B CPA3 GRAP2 LTB TMEM229B ZBTB16 SLC38A12 TPGS1 TP53RK FOLH1 TGM5 KCNK9 TPRG1 FASN CAVIN4 PI16 FAM20C NXF3 LRRC37A3 TMIE PPM1H ARMC6 NEXN SNURF KCNK17 DOK2 FRK BCL2A1 AMER1 HPGDS CTSH CD226 ZNF385B PVRIG KCTD11 C21orf91 CMYA5 FCRL3 POLR1B IFI44 PYHIN1 CHRM5 DOCK10 TRMT61A KBTBD8 RGS16 MCF2L DOK6 MAGEA9 TMEM156 HSD17B7 LDLR GTF3C6 PNP EFNB1 MT1X GPR75 ATP6V0E1 CNTNAP2 IL4I1 ST6GALNAC1 UTP20 LAIR1 HYAL3 ADAMTS1 NKG7 BYSL ETNK1 TRPM2 IQCN DUSP6 CPNE1 ARHGAP42 RGL4 SOX5 PTRH2 TRPC6 ANTXR2 MYO5C SCD TTC28 GNG2 GCNA EXOSC4 ST6GAL1 POLR1G TNFSF4 AVEN NEU1 CD40LG EVI2B SLC7A7 PSMB8 TAP1 SCUBE1 KTI12 SERPINI1 CYP26A1 BCAT1 IL26 SIX6 SVEP1 POLR1C RRP12 BEND6 CD53 GLS SQLE APOBR ZNF593 SLC7A5 MFSD6 TGFBR3 SELL PREX2 RRP36 HLA-DRB5 SYNPO2 KCNJ14 GAPT GUCY1A1 TOGARAM1 GBP1 ACTL8 ADRB1
Column: 41467_2024_53997_MOESM5_ESM.xlsx-Downregulated-Downregulated_genes_in_Jurkat-shYTHDF2_cells

Genes (438): JAKMIP2 CHRM5 GZMK BTLA TFB2M HSPA5 SVOPL ST8SIA6 HMGCR MAGEA9 SQLE AKNA KCNK17 TENM1 EPSTI1 ROPN1L SERPINI1 FRK CDC20B GIMAP7 CYP26A1 ITGA10 GPR18 CLP1 GLS TMEM102 ADAMTS1 SOX5 DENND1B EOMES MFSD6 CRTAM TRPC6 TRPM2 PIWIL4 MS4A2 AIFM2 FAM78B IFI44 ZNF593 HPDL PNO1 DAB1 ADRB1 FAM151B KBTBD8 CTU2 IPO4 RRP12 SVEP1 CPNE1 TLR1 TMED3 DOLK FEM1A PPM1H IL12RB1 THSD1 ACTL8 CD53 YBX3 FOLH1 RGS16 RGS18 DNAJA1 TPRG1 IKZF3 BCAT1 CD2 ASB9 ACKR3 AR DCAF4L1 RASGRP2 GPR84 SHANK3 TMEM236 LRIT3 CARD6 SLAMF7 ADORA2A SCN9A OSBPL10 NMI SV2B SNURF APOBR TGFA CCR4 SCFD2 GRIK4 FAM184B MT-ATP6 TRAF3IP2 HAVCR2 ZNHIT2 FCRL3 ANKFN1 PLEKHO1 CCDC86 TGM5 CYB5D1 RUNDC3B RBM48 EPAS1 OAS2 EXOSC4 SYNPO2 HLA-B CCR2 PYHIN1 MTUS2 EVI2B TRMT10C CXCR3 HSD17B7 LRRC8D GTF3C6 IQCN ASCL4 MSRA NSDHL TTC28 PTPN7 DHCR7 NELL1 GPA33 KCND3 MT-ND3 ZFPM2 ZNF69 FUT7 CROT FAT3 DOCK10 NKG7 CTSG RAP1GAP2 SELP CNTF NTRK3 SULT1B1 RPS19BP1 AVEN JARID2 CHST12 TIE1 IRF9 DPF3 NID2 AKAP13 CCDC87 NLRP11 POLR1C GRB10 HTR2B RIMBP3C CCDC181 PRKACB TRARG1 ZFY ARHGAP42 DDX56 MTHFS TP53RK BYSL SLC7A5 UTP15 ARMC6 TMIE NETO1 ST6GALNAC1 RETN ZNF177 SIX6 RRP36 HLA-A LAX1 OVCA2 HPGDS HMOX2 ZNF831 WWC2 DDX28 GPR75 SLC7A7 TSPAN31 ANXA1 MRTO4 TLX2 CLEC18A GUCY1A1 SH3BP5 ZNF416 TNIK MAGEA4 HHEX FXN FERMT3 TMC6 ZNF385B AMER1 IL4I1 GBP1 HMGCS1 KCNK9 GOLGA8F ID3 LOX F13A1 TMED7-TICAM2 WIPF1 FASN RASAL3 ZNF683 SERPINB8 ETNK1 TFR2 SELL PNP EPHA1 GALNT3 PRKG2 KALRN NME7 NEDD9 IMPG2 SULT1A4 CAVIN4 NEXN GIMAP1-GIMAP5 CPA3 COLGALT2 SCD BCL2A1 IL21R LRTM3 ZNRD2 CASP10 TNFSF4 GZMH MRPS12 PTPRCAP EPC2 MYD88 REG4 H4C15 GPR65 ST8SIA4 LTV1 IL23A LTB ATP6V0E1 PECAM1 KLKB1 TOGARAM1 S1PR1 GCSAML ABCA13 ANTXR2 MCF2L TRIAP1 ST6GAL1 UTP20 PFDN1 CTSC HBA2 TRUB2 MT1X AIMP2 RORB TRIM22 PLCH1 SAMD3 TPO NLRC3 PIK3CG CUZD1 TPGS1 FKBP7 CMYA5 CCDC198 IP6K1 DPH2 PHACTR2 TGFBR3 PVRIG LRRC70 MASP2 GNG2 SLC7A11 CHAC1 LAIR1 C21orf91 CTSH CALHM2 BEND6 HSPBP1 GRWD1 ARAP2 CFTR MYO18A CHD5 KCNK1 MYC FCMR ZNF772 SCEL NEU1 CNTNAP2 GCNA DHCR24 TOX2 TCEAL1 TRMT61A SGK1 IPCEF1 CD200R1 SCUBE1 CD93 NRROS PRG4 PCDH19 TRIM21 LIMD2 LDLR PYM1 LTA CTRL PI16 ZBTB16 RRS1 MYO5C HLA-F ZNF114 KRT1 HBEGF CLCA1 SLC38A12 GPATCH4 GNL3L TMC8 MT-ND1 KCNJ14 ARSB CASP4 LY9 JAK3 CD226 FBXO39 DOK2 DUSP6 AP4S1 MSMO1 GZMA SNX20 PTRH2 POLR1B PREX2 RAPH1 CEACAM1 IL20RB KLF2 PADI2 GIMAP4 SDF2L1 MAGEA10 MT-ND2 XAF1 KIAA1549 HPGD RIOX1 HLA-C GRAP2 CD84 GAPT KTI12 NXF3 MT-ATP8 LPXN TC2N BCO2 RTP4 CD40LG OSM PSMB8 HYAL3 HS3ST3B1 SAMSN1 ZNF462 YRDC GFUS TAP1 SLA2 EHD2 HLA-DRB5 EFNB1 SLC61A1 RNF125 TMEM156 SSH3 ZNF134 NLRC5 RMDN2 APOL6 RGL4 PRDM11 MAST4 LYL1 NOP2 IFRD2 DOK6 MYO16 IL26 FAM20C CHORDC1 KCTD11 GZMM MFSD2A POLR1G HCK TNFRSF8 PRUNE2 BAAT ALDH8A1 IKZF1 NOP16 HBA1 AARD LMO2 MINAR1 GTSF1 SLC9B2 PRDM16 LRRC37A3 FAM187A CNR2 TMEM229B
Column: 41467_2024_53997_MOESM5_ESM.xlsx-Downregulated-Unnamed_7

Paper: PMC11538425
